Source: Rummagene, which extracts columns of genes from supplementary tables. Genes are given as human symbols even where the study used another organism, and not in the table's order.

Genes (6): FPR2, GAPDH, PTAFR, CXCR2, CCR2, FPR1
Column: oncotarget-07-34250.nxml--Gene
Caption: Three increased mRNAs (FPR**1**)  Sequences of the used primersFPR1FPR2PTAFRC5aR2CXCR2CCR2GAPDH

Paper: PMC5085153
